Paper: PMC4587582
Gene lists read by software from the paper's tables and supplementary files (Rummagene). Names were converted to human gene symbols, whatever the organism studied; row order is not kept.

Column: 12931_2015_Article_274.nxml--Cytokines
Caption: was no detectable CO effect on serum cytokine concentrations in this two groups (LPS/air **1**)  Serum concentration of cytokines (in pg/ml) 18 h after LPS-challengeIL-1βIL-2IL-4IL-5IL-6IL-10IL-12IL-13TNF-αINF-γGM-CSFMCP-1
Genes (7): IL4, IL5, IL10, IL6, CCL2, IL13, IL2
